Source: Rummagene, which extracts columns of genes from supplementary tables. Genes are given as human symbols even where the study used another organism, and not in the table's order.

Genes (130): BHLHE40, LMNB1, LBP, CD1C, GJA8, RETN, TP53, C1R, CD59, KIF20B, BOC, FCGR2A, CCL19, TP53BP1, AFM, SV2A, IL17D, PRTN3, RPA2, GTF2IRD1, TFF1, TNF, ITGAX, PCSK7, GPR15LG, COL15A1, ENTPD2, SELL, CA6, CTSH, CD8A, TGFBI, HRG, MZB1, ACTA2, CCN1, CLASP1, TG, COPE, GZMB, FGF6, CCL3, TNFSF10, BRD3, BLOC1S2, CRIP2, CLPS, C1QA, INSL3, CXCL8, IL36G, CRTAC1, CPVL, NENF, UPK3A, IL22, COPB2, CCL13, STEAP4, PRSS8, NPY, TNFRSF17, RRM2, ICAM5, CD3E, SFTPD, KIAA1549, PRR4, CST6, GID8, IL33R, AGRP, SMC3, RNASET2, LRRC37A2, VIT, KIR2DL2, IL18R1, OTOA, MORF4L2, C4BPB, MAEA, CTSE, CDSN, ALMS1, NXPE4, IDUA, KLK13, MMP8, DNAJA4, KLB, CD6, GDNF, GAL, MYOM3, IL17C, ATP6V1D, TFF3, HGFAC, ASS1, BCAN, PI3, SPARCL1, MYCBP2, DPP10, WIF1, GPR37, SCGB1A1, TNFRSF1B, EREG, IGHMBP2, TNFRSF13C, LECT2, PLA2G2A, WFDC12, FABP2, CAPS, C1QL2, PREB, NPPC, IL19, CLEC4C, CAMLG, GASK1A, CRYBB2, IGF2R, KLK7, AGR2, PLA2G7, MSMB
Column: Table1.xlsx-Table_S3-Supplementary_Table_3_Proteins_in_ProtRSs

Genes (180): WFIKKN2, FCRL2, GPR37, ATF4, MZB1, OSTN, POMC, FABP2, CCL13, TP53, RRM2, LRP11, PRG2, AGRP, SMC3, MSMB, TNNI3, CCN1, GNGT1, GASK1A, KIR3DL1, NUDT10, IL7, MYOM2, PTEN, TNFSF10, TP73, KRT19, CST6, DPP10, EPGN, S100A3, TNFRSF13C, IL17C, PAM, VSIG10, PMS1, C2orf69, GPR15LG, IL36G, ADAM15, CXCL13, CTSE, GID8, TNC, APOF, C1QA, TNFRSF17, SPTLC1, CD82, CLPS, FABP3, LRRC37A2, IL10RA, KIR2DL2, SPINK2, CD8A, GJA8, CDHR1, RETN, GP5, DHODH, IFNAR1, CBLN1, LRIG3, ECHDC3, SFRP1, CRTAC1, C1QL2, ADRA2A, ACTA2, LGALS3BP, NECTIN4, CHRDL2, TPSD1, CEP152, IL1RN, EDEM2, TG, BGLAP, BEX3, ATXN3, RNASET2, KLK13, KLK7, CPVL, CD209, MFAP5, SH3BGRL2, MYCBP2, NUBP1, IL17A, VTCN1, SLAMF1, CXCL9, IL22, FCGR2A, CRHR1, AFM, RBM19, VAMP5, HGFAC, CSF3, ZP3, PI3, COL28A1, AGR2, GIP, NPPB, DNER, HRG, LCN15, AKR1B10, PILRA, NFIC, RIPK4, CDSN, IL19, CST7, KIAA1549, RABEPK, LMNB1, GAL, REG3A, KLB, TBC1D17, LHPP, KIF20B, BLOC1S2, CFB, FGF6, ASGR2, PCSK7, WFDC12, PTPRM, RPA2, FCRLB, TMED1, TNFRSF19, C4BPB, SOX9, CA6, IL12RB2, TFF3, PTTG1, RNF149, CCL15, CRIP2, IL18R1, BOC, VIT, LTO1, DKK3, ITPR1, KIR3DL2, COPE, THRAP3, DUSP29, NBL1, IGHMBP2, LRPAP1, TNF, MDGA1, SPARCL1, RBPMS, FGF2, SDC1, CD3G, GAD2, LEFTY2, LTBP2, VIM, SGSH, NPY, SMOC1, SHBG, GMPR, PRTN3, CD1C, GBP4
Column: Table1.xlsx-Table_S3-Unnamed_1

Genes (183): MSTN, CCL26, TP53, CRIP2, CDSN, SLC13A1, SHBG, SLC51B, CA6, GBP4, IL19, HIP1R, MMP10, STEAP4, TNFRSF4, IL36G, PI3, AKR1B10, NOS3, GAL, F3, RETN, PRR4, TP53BP1, CEACAM1, FCGR2A, TNNI3, CLIC5, ITGB2, SFRP1, PLA2G2A, KIAA1549, SNAP25, DUOX2, ZP3, GPR37, HGFAC, NPPC, SERPINC1, TFF1, TTN, ENOPH1, BPIFB2, SELE, KLK7, GMPR, LAIR2, SFTPD, ACTA2, TNFRSF19, CTSV, CEACAM19, APOF, MSMB, ADAM15, CNTN1, DYNC1H1, PCSK7, CEACAM21, COL4A4, CLEC11A, IL13RA1, RABEPK, CTSE, EPB41L5, KIR3DL1, CTSH, SERPINA6, NDRG1, DPP10, EIF5A, CRTAC1, LRP11, IL18R1, RAC3, SELL, IL17C, CD8A, VMO1, ITGAX, VIT, PRC1, GBP1, ATP5F1D, PRUNE2, GLIPR1, TFF3, FZD8, ADRA2A, TNF, SDC1, SPTLC1, WFIKKN2, KCNH2, KIR2DL2, CEBPA, KIR3DL2, UBQLN3, HMMR, GSAP, ADAMTSL4, MBL2, PON1, IL17A, LEFTY2, PRG2, TNFRSF17, CST6, OSM, RRM2, UNG, TNFSF10, S100A3, PON2, CSF3, C1QA, SPARCL1, GRSF1, VSIG10, TG, CD82, SDC4, AGRP, GID8, MAP1LC3A, NEDD4L, IL22, LPO, CPVL, ITGB6, LRCH4, TCL1A, AHSA1, NXPE4, MZB1, C1R, RNF4, GASK1A, IGSF8, POMC, CPXM2, CCN1, HS6ST2, RNASET2, MFAP5, CD1C, WFDC12, FGF6, SPINK2, SCGB1A1, BEX3, HS3ST3B1, IGF2R, SLC28A1, KIF20B, ADAMTS16, SORCS2, DHODH, LAMP3, IFNAR1, CD300E, SCGB2A2, NADK, PPIE, TNFRSF13B, LRIG3, ICAM3, HRC, TDO2, SIL1, KLK13, FCRL2, STX1B, PRTN3, VTCN1, MZT1, PFKFB2, ASGR2, CCL19, GPR15LG, CRYBB2, GJA8, FGF19
Column: Table1.xlsx-Table_S3-Unnamed_2

Genes (156): NPY, HTR1A, GASK1A, CCN1, CNTNAP4, TFF3, TSNAX, CEACAM1, TNFRSF17, DNER, KIF20B, LTBP3, TNFSF10, PROK1, ZP4, MYCBP2, CA6, CD59, TNFRSF4, TGFBI, GALNT5, RNF4, CSF3, CRIP2, HGFAC, GZMB, COL28A1, PRSS8, TEF, COPE, FAM171A2, GBP4, HIP1R, PRTN3, DLL4, LRP11, VTCN1, ITGAX, FCGR2A, DUOX2, NPPC, ACTA2, FGF6, GJA8, PROCR, GID8, INSL3, WFDC12, MZT1, VIM, ADAM15, CD1C, IFNL2, RRM2, AFM, VSTM1, CPPED1, TPM3, CSF1R, BOC, AGR2, IL19, RABEPK, AKR1B10, ANKRA2, SMC3, ICAM5, LRIG3, CEACAM19, GTF2IRD1, PI3, TPBGL, DDI2, CD3G, TP53, CCL26, PNMA1, PIK3AP1, CPVL, PYY, SCRIB, DPP10, IL13, EGFLAM, TREH, TNF, CDSN, ASRGL1, PLA2G2A, MAEA, NBL1, MAP1LC3A, TNFRSF13C, C1QA, IL22, CD8A, AGRP, COL15A1, CALCB, CLPS, CST6, KIR2DL2, KLB, ENPP5, WFDC1, SFRP1, WFIKKN2, DKK3, CYB5R2, FLT1, TP53BP1, SPARCL1, RETN, IL17A, NXPE4, TREM2, DDA1, SELL, GAL, KLK13, IL18R1, STEAP4, IL12RB2, CD209, DHODH, SLC13A1, ADGRE1, EDEM2, GPR37, CTSH, IL36G, IL17C, PCSK7, VIT, GPR15LG, NFIC, C4BPB, DEFB116, TPRKB, F3, OSM, APOF, CD82, VSIG10, HMMR, CPB2, CCL19, ADRA2A, SLC39A14, MZB1, MMP8, EIF5A, C1R, MSMB, HLA-A, TPSD1
Column: Table1.xlsx-Table_S3-Unnamed_3

Genes (195): PLA2G2A, CXCL8, LRIG3, CRIP2, LYPD8, WFDC12, S100A13, ADAM15, CLEC3B, TNFSF10, PRR4, SEPTIN3, ITPR1, IGSF8, MANSC4, LILRB4, KIR3DL2, MCTS1, DHODH, AGRP, GAD2, CD8A, BTD, PXN, IL22, FCGR2A, TSPAN15, LILRB5, ADAMTSL4, ECSCR, AFM, CEACAM19, CD82, SCRG1, CRISP2, MAEA, SPTLC1, CNDP1, CEP350, VIM, CLEC6A, BRD3, EDEM2, CRHR1, KIR3DL1, NPPC, CPXM2, TEX101, PI3, RARRES1, GASK1A, SERPINA1, KIAA1549, LAMP3, DUSP3, DPEP1, PIKFYVE, RRM2, EP300, SCGB2A2, CA6, CD1C, TEF, CTSE, LMNB1, WARS1, CGN, TRIM21, CALCB, IL19, GDNF, KIF20B, LRPAP1, ALMS1, HSD17B3, SDC1, FGF2, GAL, VIT, KLB, TPRKB, SBSN, HADH, IL17A, COPE, TMED10, CD200R1, HRG, MMP10, EPS8L2, DLL4, LTO1, TNFRSF13B, TFF3, GALNT3, CLPS, NOMO1, NFIC, S100A3, LRRC37A2, DPP10, HRC, EIF5A, NOS3, AKR1B10, UHRF2, TGFBI, APOF, GZMH, TNF, SELE, RAC3, TP73, FCRL5, LIFR, VSIG10, FDX2, KIR2DL2, TNFRSF1B, NLGN2, C1QBP, AIDA, IGF2R, TDO2, RETN, MFAP5, LUZP2, LILRB1, GZMB, BCL2, NOTCH2, LHPP, STEAP4, CPVL, PRTN3, DOC2B, TNFRSF17, IL12RB2, ATF4, KLK7, CCL26, TG, GPR37, KLK13, VAT1, NBL1, SPARCL1, IL17C, IGFBP1, CCN1, NPPB, GJA8, MMP8, F13B, RBM25, SMC3, CPQ, SCRIB, HGFAC, ID4, IL36G, CETN3, SELPLG, CDSN, FGF6, TP53, RPA2, INHBC, KCNH2, CRTAC1, TANK, CEACAM21, NCAM2, NECTIN4, MSMB, CEBPA, CD248, ANK2, C1QL2, C1R, POMC, BCHE, SLC51B, BLOC1S2, ITGAX, GLIPR1, SPINT3, ENTPD2, CST6, C1QA, RABEPK, GPR15LG, SERPINA6, ST3GAL1, FCRL2
Column: Table1.xlsx-Table_S3-Unnamed_4

Genes (147): KIF20B, CEBPB, APOF, PLA2G2A, NUBP1, GPR15LG, IFNL1, WFIKKN2, CA6, GALNT5, HADH, LAMP3, MMP10, CCER2, IGSF9, CRNN, SERPINA6, GRSF1, CD6, MZB1, NPPC, SPINK2, RIPK4, CD8A, ZP4, HK2, IL17C, SLC51B, GJA8, CRTAC1, PRG2, TNC, CD1C, OSM, IGHMBP2, RBM25, ATF4, SFRP4, TNFSF10, HGFAC, CTSH, PRSS8, CTSV, AKR1B10, CPVL, CXCL9, IL19, S100A3, MFAP5, CDSN, AGRP, GAD2, TNFRSF4, CPXM2, DPP10, GASK1A, GAL, CD38, PCSK7, SLC28A1, RBM19, GIP, S100A16, GSAP, GZMH, EP300, KLK13, RETN, IL36G, IL22, CD2AP, BLOC1S2, LMNB1, MMP8, NRCAM, TCP11, SPARCL1, VIT, PTTG1, ADH4, ICAM3, IGSF8, SMC3, PI3, NFIC, KIR2DL2, HRG, CD74, TREH, CCN1, FGF19, CTSE, CEACAM5, DDI2, POMC, CRIP2, CEACAM1, TGFBI, CD2, PCNA, STEAP4, EGFLAM, MANSC4, NENF, CEP350, FCGR2A, SMOC1, FGFR4, ZP3, SERPINC1, CRTAP, IDS, IFNAR1, EPHA1, CALCB, CST6, CCL11, IL18R1, AFM, CLPS, TPRKB, GPR37, C2orf69, CGN, GMPR, LHPP, KIAA1549, PSME2, BCHE, FGF2, CCL19, PRKD2, PIK3AP1, CCL26, IL12RB2, KLK7, ABO, INSL3, OSBPL2, WFDC12, GID8, IGF2R, RRM2, C4BPB, TNFRSF17, ITGAX, MSMB
Column: Table1.xlsx-Table_S3-Unnamed_5

Genes (228): SERPINA6, BTLA, DDI2, SERPINC1, TGFBI, ITGAV, RAP1A, IGSF8, NLGN2, FZD10, KIF20B, TPSD1, CASP1, C4BPB, CEBPB, KLK7, GASK1A, MANSC4, LEO1, TEF, CRTAC1, PI3, KLK13, TJP3, NFYA, TNFRSF13B, IL5RA, SDC1, RYR1, CA6, ALMS1, OSBPL2, KIR2DL2, BLOC1S2, BCL2, VTCN1, PROCR, CCN1, CDAN1, RNASET2, IL17C, SCGB1A1, GIP, IL36G, KLHL41, FGF9, BOLA1, TNFSF10, CDHR1, EGFLAM, ATP5F1D, EPS8L2, DPP10, VMO1, COL4A1, WFIKKN2, ATF4, MZB1, LYPD1, COL4A4, HIP1R, FGFR4, CD6, CNTNAP4, CCL13, HSD17B14, IL17A, CCL19, IL10RA, IL22, ITGB2, CCL4, OLR1, SERPINA7, PYDC1, CHGB, NBL1, ID4, LUZP2, F12, ADCYAP1R1, TNFRSF17, S100A16, AGRP, HMMR, SCRIB, RNF4, CENPF, TPT1, GAD2, CD82, AFM, EDEM2, RRM2, CPM, CPXM2, SCARB2, TFF1, SELENOP, PLA2G2A, CNDP1, BMAL1, SFRP1, TNFRSF13C, DLL4, STEAP4, CPVL, TRAF3IP2, PXDNL, COPE, IL12RB2, CDSN, TCP11, DUSP29, KLK11, SELE, GAL, FCGR2A, GMPR, ITGA2, LRIG3, EIF5A, IL34, TNNI3, RPA2, C1QA, VSIG10, RIPK4, NPY, IGF2R, IGHMBP2, PINLYP, TFF3, TMPRSS11D, CEACAM19, CYB5R2, CRYBB2, CXCL16, IL2RG, SGSH, ACE, ITGAX, CSDE1, CBLIF, GP5, CD1C, RBM25, CD7, ANK2, IL18R1, CCL26, DKK3, NAGA, PRG2, GPR37, EP300, EFNB2, PI16, VIT, CXCL9, ATP1B3, FCRL5, PFDN2, KIR3DL2, TSNAX, GHRHR, HEPH, CARHSP1, HRG, TMEM25, CDHR5, TNF, CTSH, TARM1, KLK12, INSL3, RABEPK, EGFL7, CLSTN2, CD8A, NPPC, COCH, CGN, NGFR, LRTM2, CD209, CRTAM, KIR3DL1, PROK1, ST6GAL1, LCP1, ADAMTS16, IL19, GPR15LG, TG, CSF3, TACSTD2, PRR4, IDUA, SMC3, MAGEA3, SFTPD, GID8, AKR1B10, MTHFD2, CST6, PGR, IL24, CTSE, WFDC12, CRIP2, SLURP1, SCGB2A2, FOLR1, LRP11, PRTN3, SPARCL1, MSMB, CD200R1, ADAMTS8, NFIC, IFNG, GLIPR1, MYL11, GJA8, HSP90B1, GRIK2, ASPN
Column: Table1.xlsx-Table_S3-Unnamed_6

Genes (237): IL2RG, ALMS1, CPPED1, ID4, MRPL46, TGFBI, KCNIP4, KLHL41, GBP4, CD3E, KIF20B, CLPS, PDXDC1, GCLM, FZD10, CRIP2, DDR1, S100A3, FGF6, SFTPD, HADH, FCGR2A, CD8A, VTCN1, CTSO, GAGE2A, ATP5F1D, VSTM1, NOS1, PCDH9, NLGN2, ASGR2, RRM2, KLK7, CRTAC1, TP53INP1, APOF, PSMD5, CRYBB2, FCRL2, PLA2G2A, TNFRSF13C, TNF, SERPINA6, GMPR, MN1, NELL1, TNXB, CDAN1, LHPP, CTSE, ACE, DLL4, SLC34A3, SOWAHA, GPR15LG, KIR2DL2, C1QA, AFM, VSIG10, NXPE4, IL22, CEACAM1, HMMR, RNASET2, TPT1, C4BPB, TFF3, TNNI3, CSF3, DNAJA4, TREH, CGN, STEAP4, RABEPK, CCN1, INSL4, BCHE, PCSK7, CXCL8, OSM, ADAMTS8, MZB1, SNAP25, PROCR, GID8, SMOC1, WFDC1, GAL, CPVL, FKBP7, GJA8, CNDP1, ITGAV, HSD17B14, NT5E, NRP1, AGRP, LYPD1, ATP6V1D, GPR37, EPHA10, RPA2, APOA2, JMJD1C, TNFRSF13B, CXCL11, ICOSLG, PPM1A, SPINT3, CLIC5, TREM2, LRCH4, COL4A1, SPARCL1, EGFLAM, SFRP1, NOMO1, KRT19, IFNAR1, IL10RA, EP300, PODXL, CNTN2, TP53BP1, WFIKKN2, VIT, AGR2, TSPAN7, NPPC, CA6, CD1C, OLR1, PRSS8, TG, IL36G, PINLYP, C1R, ITGAX, EPS8L2, TSPAN15, TYRO3, MYOM2, PI3, SCGB2A2, MSMB, MMP10, ADRA2A, IGSF8, HTR1A, SHBG, COL4A4, IDUA, DYNLT1, COL15A1, TNFRSF4, DHODH, TNFRSF17, RBPMS, CDSN, CST6, BOLA1, CD48, SELL, FZD8, CD6, CD82, GHRHR, PRR4, MZT1, GASK1A, COL28A1, MYBPC1, IGFBP6, CEACAM21, MYL1, S100A16, HK2, DPP10, F3, PIKFYVE, CD27, ADAM15, ICAM5, AKR1B10, PROK1, CCL13, IFIT3, IGF2R, GNAS, IL18R1, TXK, GZMB, ATF4, TEX101, NECTIN4, CARHSP1, RARRES1, RAB39B, ITGB6, GIP, SIGLEC8, RNF4, NFIC, LRRC37A2, NDRG1, EDEM2, DNER, OSBPL2, TMPRSS11D, TMED1, MYOM3, SMC3, TP53, SIRPB1, DPEP1, IL19, CXCL9, CEP152, M6PR, KLK13, IL17C, GAMT, AGT, LAIR2, CRTAP, UHRF2, RETN, WFDC12, AMN, FGF19, SCRG1, RIPK4, PRTN3, CTSH, IL6, AP2B1
Column: Table1.xlsx-Table_S3-Unnamed_7

Genes (154): GJA8, GBP4, PCSK7, CD82, NPPB, CPB2, LMNB1, CCL13, AGRP, IL22, RNASET2, TNFRSF17, CD48, PIK3AP1, RARRES1, S100A3, IGF2R, STEAP4, CPXM2, IL10RA, ZP4, MFAP5, BAIAP2, AKR1B10, ZP3, RIPK4, SDC1, COL15A1, PLA2G2A, C2orf69, TJP3, KLK11, CDSN, NECTIN4, SMC3, UNG, KIT, GID8, IL12RB2, CST6, ASS1, CCN1, TIMD4, PREB, ATP5F1D, KLK13, WFDC12, CXCL9, GPR15LG, CDAN1, C1QA, AK1, PRTN3, RABEPK, CD209, GAMT, USP47, FZD10, EXTL1, TFF3, SMOC2, PXN, TTN, GAD2, INSL3, RRM2, WFDC1, DDI2, CD7, EDEM2, MMP8, CLIC5, FCER1A, APOF, RNASE10, IGLON5, DNER, ST6GAL1, MAP1LC3A, PDGFRA, CD6, JMJD1C, TGFBI, EP300, CEACAM1, DPP10, CBLN1, C1R, IL36G, PADI2, TREH, CCL15, GAL, TNF, ACTA2, MZB1, PLB1, PSMG3, KIR2DL2, CD59, GAGE2A, CA6, CLPS, NPPC, HMMR, RETN, IL19, RBPMS, HSD17B14, OSBPL2, KLK7, GASK1A, ALMS1, GPR37, CNDP1, RPA2, TNFRSF4, TNFSF10, IFNAR1, SCGB2A2, CTSH, CSDE1, CEACAM19, MSMB, MZT1, NOS3, CD1C, ENTPD2, CSF3, DHODH, TNNI3, PTK7, GMPR, TNFRSF13B, WARS1, BRD3, SELL, HGFAC, BLOC1S2, KIF20B, CRTAP, OSM, CANT1, AFM, SFRP1, TCL1A, MYCBP2, CTSE, PI3, PRKD2, FKBP7, LRP11, MMP10, CRIP2
Column: Table1.xlsx-Table_S3-Unnamed_8

Genes (242): ASS1, CCN1, TFF3, CDH17, CPM, CD82, LGALS3BP, NDRG1, THBD, MAP1LC3A, LRRC37A2, COPE, GLT8D2, IL17A, ARHGEF10, FGF6, IL18R1, FCRL5, GAS6, SPARCL1, DLL4, F13B, SFRP4, MST1, GID8, CDCP1, TP53BP1, CPB2, ENPP2, LCN15, IL2RG, PTPRM, CFB, ULBP2, TNFRSF4, SKIC2, ADAMTS16, NOS2, PRSS8, GASK1A, IFNAR1, RIPK4, KLK7, PPIE, CTSE, NOMO1, GAMT, BLOC1S2, DPP10, ZP4, FOLR1, ATF4, S100A16, GBP2, HGFAC, RBM19, EPS8L2, BRD3, NPY, CST6, CPXM2, HADH, KHDC3L, IL10RA, VIT, MAGEA3, TCP11, VAT1, CD8A, KLK15, S100A3, PDGFRA, CDSN, DHODH, ITGAX, RAP1A, FETUB, CD6, GAL, ALMS1, IGHMBP2, FGFR2, SLC28A1, KIF20B, NEB, IL22, PRKD2, SIGLEC5, LILRB4, SOWAHA, DKK3, LUZP2, GPR37, HS6ST2, PFKFB2, SPRR3, PI3, AKR1B10, NPPC, ANK2, AFP, TMEM25, KLRK1, AGRP, GAD2, WFDC12, TNF, DLGAP5, OSM, LRIG3, PLA2G2A, ID4, DDI2, BCAN, CEACAM6, IL3, TCL1A, FDX1, IL19, GPR15LG, ECHS1, VTCN1, TNFRSF13C, RETN, LELP1, SFTPD, CD7, PRR4, EGFLAM, LYPD3, PIKFYVE, CFD, CENPF, CCL13, KIR2DL2, RUVBL1, MSMB, SWAP70, CRTAC1, ACADM, L1CAM, CD200R1, SLC51B, MYCBP2, LRP11, CGN, TNFSF10, CRNN, ATP5F1D, WFIKKN1, SLC13A1, MDGA1, APOA2, VAMP5, CCDC50, LRPAP1, MZB1, VSIG10L, SEZ6L2, UPK3BL1, STX1B, KLK13, ANKRA2, FGF2, CEACAM1, TREH, TPSG1, SMC3, INSL3, KIT, VIM, F3, EP300, LTO1, GNAS, PRTN3, MRPL46, SERPINA6, TMPRSS11B, CCL5, EDEM2, CPVL, MYBPC1, PGR, KIR3DL1, RABEPK, CLPS, ENTPD2, DNAJA4, CD1C, FZD8, GIP, EREG, CXCL8, SMOC1, IL36G, AFM, TNFRSF17, TPT1, UHRF2, GLIPR1, APOF, RRM2, GJA8, TNFRSF13B, VSIG10, KIR3DL2, PON3, CNTNAP4, OGT, RNF149, CCL19, IFIT1, UROS, RBM25, IGF2R, ZNF75D, STEAP4, CRIP2, CNDP1, IL17C, WFIKKN2, NELL1, CD3E, STC1, FCGR2A, LMNB1, CLIC5, SPRING1, SERPINC1, GGA1, GCLM, JMJD1C, C1QL2, PAK4, SELPLG, CST7, SCGB1A1, HSD17B14, TP53, TPSD1, CD48
Column: Table1.xlsx-Table_S3-Unnamed_9

Paper: PMC12303817
